Source: Rummagene, which extracts columns of genes from supplementary tables. Genes are given as human symbols even where the study used another organism, and not in the table's order.

Genes (222): CPA4 PABPC1L DSG1 RPL24 ARHGAP39 RPS9 PRDX2 BLMH RPL35 RPS17 RPL27 GSDMA SPIN4 TBC1D10C SNRPF PRDX1 DNAH10 KHDRBS1 RPL21 CAMK2D ATL3 PIP MFN1 JUP ZG16B RBM14 RPL4 HSPA5 UBA52 SNRPD3 RPL7A CDSN DDX6 KLK7 HSPB1 ERH S100A9 RPS8 ALDOA RPL37A LYZ ANXA1 GOLGA2 ZNF24 IGF2BP2 DSP CTSD UPF1 MEF2C EFHD2 IGF2BP3 GM2A HNRNPUL2 RPL30 RPS24 CXCL17 RPL11 CFL1 RPS5 RPS6 TXN GGH CNTNAP1 ALB NCCRP1 MORC3 FLG2 LY6D RPS19 HSPA9 HSPD1 RPS20 DMKN RPS16 PABPC1L2B CSTA PI4KA GTF2I RPL9 HNRNPD RPL13 RPL38 FAU CREB3L1 RPL8 PTBP1 TAS2R40 SVOP KBTBD8 S100A8 RPL27A ELAVL1 MATR3 RAN RPS18 PSMA2 PABPC3 YBX1 RPL23 TSLIG3B HNRNPA2B1 RPS4X KIF21A HNRNPA0 DDX17 RPS3 VIM DSC3 YWHAZ RPL3 SPATA6 KPLCE ACTG1 HSPA8 SERPINA12 PPIA DDX46 SCNN1G ACTB SF3B1 XRCC5 RPL14 RPL28 HRNR FLG SRSF11 SRSF2 RPL17 GAPDH SMR3B TKT DSC1 LGALS7 SPATS2L FGD6 TGM3 HNRNPU EEF2 EFHD1 SOS1 IGF2BP1 IQGAP3 RPS23 RPL12 RPL19 COL1A1 DLGAP2 ZBTB38 ALOX12B YIPF2 PSMA5 CASP14 PABPN1 CHTOP EIF4G3 HSPA6 CALML5 LYAR PNMA8A HBA1 FABP5 RPS15A PKM HNRNPK RPS28 ASAH1 RBM39 ARG1 RIOX2 CPSF7 RPS25 RPS11 PON1 EIF4G1 RBMXL2 HAL NPM1 RPS7 SERPINB3 S100A14 TGM1 SBSN RBMXL1 DCD PRH1 RPS3A RPL7 DNAJA1 CDC42EP1 PKP1 ENO1 RPS29 RBMXL3 RPL15 RPL31 CCT2 HNRNPM TASOR2 ARHGEF2 RPS2 ZDHHC23 RPL32 TGM5 MAP4 NFAT5 HNRNPC SERPINB12 AZGP1 RPL6 SYNCRIP RPL18 NES CAMK2G RPL29 PABPC1 RPL23A RPS13 ALYREF SQSTM1 EEF1E1 TPI1 POF1B
Column: oc2c00107_si_004.xlsx-CuB_treatment-Gene_names
Caption: oc2c00107_si_004.xlsx

Paper: PMC9413439
